Paper: PMC5336300
Source: Rummagene, which extracts columns of genes from supplementary tables. Genes are given as human symbols even where the study used another organism, and not in the table's order.

Column: pgen.1006627.s002.docx-0-Protein
Caption: IFT-A proteins were made during this study and the information can be found in **S2 Table**  Information on newly made antibodies used in this study.(DOCX)  Click here for additional data file
Genes (6): WDR19 IFT43 IFT140 IFT122 WDR35 IFT54
